Gene lists read by software from the paper's tables and supplementary files (Rummagene). Names were converted to human gene symbols, whatever the organism studied; row order is not kept.

Genes (1435): AARS1, AASDHPPT, ABAT, ABCD3, ABHD18, ABHD6, ABI1, ACAD9, ACADSB, ACAP2, ACBD3, ACO1, ACO2, ACSL1, ACSL3, ACTB, ACTG1, ACTN2, ACTR10, ACTR1B, ACTR3B, ACTR6, ACYP2, ADAM17, ADAM23, ADAM9, ADCY1, AFAP1, AFG3L2, AFTPH, AGAP1, AGPAT5, AIG1, AKAP12, AKAP13, AKIRIN2, ALDH1L2, ALDH5A1, ALG5, ALKBH3, ALKBH6, AMBRA1, AMN1, ANAPC1, ANAPC5, ANGEL1, ANKRD10, ANKRD13C, ANKRD17, ANKRD28, ANKRD30B, ANKRD33B, ANKRD42, ANO10, ANO4, ANO5, ANXA11, ANXA7, AOPEP, AP2B1, AP3D1, AP3M2, AP3S1, APBA2, APBB2, APBB3, APC, APLP1, APLP2, APMAP, APOD, APOO, APP, AQR, ARCN1, ARF1, ARF4, ARF5, ARFGEF1, ARGLU1, ARHGAP12, ARHGAP26, ARHGAP29, ARID4B, ARK2N, ARL13B, ARL3, ARL4C, ARL6, ARL6IP5, ARL8B, ARMCX3, ARNT2, ARPC5L, ARPP19, ARSG, ASAH1, ASAP1, ASAP2, ASPH, ATAD1, ATE1, ATF6, ATF6B, ATG10, ATG14, ATG4C, ATG7, ATL1, ATP11A, ATP11B, ATP1B1, ATP1B3, ATP2A2, ATP2B2, ATP6AP2, ATP6V0E1, ATP6V1A, ATP6V1B2, ATP6V1D, ATP6V1E1, ATP6V1F, ATP6V1G1, ATP8A1, ATP8A2, ATP8B1, ATPAF1, ATRN, ATXN10, ATXN7L3B, AZIN1, AZIN2, B4GALT6, B9D1, BAALC, BACH2, BANF1, BCAP29, BCAS3, BCAT1, BCKDHB, BCL2L13, BEND6, BEX1, BEX2, BEX4, BICD1, BLTP3A, BNIP3, BORCS5, BRAF, BRAP, BRCC3, BRINP1, BRINP2, BRK1, BTAF1, BTBD1, BTBD10, BTF3, C1D, C1GALT1, C2CD3, C2orf80, C6orf136, CACNB2, CACNB4, CADPS2, CALM1, CALM3, CAMK2D, CAMK4, CAMKK2, CAMLG, CAMTA1, CAND1, CANX, CAP2, CAPRIN2, CAPS2, CAPZA1, CARD19, CARNMT1, CASK, CBLN4, CBX1, CCDC191, CCDC59, CCDC82, CCDC85A, CCK, CCNC, CCNH, CCNT2, CCNY, CCNYL1, CCS, CCT2, CCT5, CCT8, CD164, CD200, CD47, CD63, CDC14B, CDC37L1, CDC42SE1, CDC42SE2, CDC50A, CDC7, CDIPT, CDK12, CDK8, CDKL2, CDYL, CEBPZOS, CES4A, CFAP36, CFAP69, CHCHD10, CHCHD3, CHCHD6, CHD6, CHGB, CHIC2, CHKA, CHL1, CHM, CHMP4B, CHN1, CHP1, CHSY1, CIAO2B, CIRBP, CISD1, CISD2, CKAP5, CLASP2, CLCN3, CLEC2L, CLPTM1, CLPX, CLTA, CLTC, CMAS, CMC2, CNBP, CNDP2, CNIH3, CNOT7, CNTNAP4, COA1, COBLL1, COPE, COPG2, COPS2, COPS8, COPZ1, COX11, COX15, COX4I1, COX5B, COX6B1, COX6C, COX7A2, COX7B, COXFA4, CPLX1, CPNE4, CRACDL, CREG2, CRTC3, CRYAB, CRYM, CSAD, CSGALNACT1, CSGALNACT2, CSTB, CTNND1, CTTNBP2NL, CUL2, CWF19L1, CYB5D2, CYB5R3, CYCS, CYP4X1, CYRIB, DACH2, DAZAP2, DCAF6, DCBLD1, DCC, DCLK1, DCUN1D4, DCUN1D5, DDA1, DDB1, DDHD1, DDX50, DENND1A, DENND3, DENND5A, DENND5B, DENR, DGKH, DGKI, DHRS7B, DHTKD1, DHX35, DHX57, DIP2B, DIPK1A, DLG5, DMAC2L, DMXL2, DNAH9, DNAI4, DNAJA4, DNAJC18, DNAJC27, DNAJC3, DNAJC8, DNER, DNM1L, DNM3, DOK5, DOP1A, DPH6, DPH7, DPYSL2, DPYSL3, DRAP1, DYM, DYNC1LI1, DYNLL1, DYNLRB1, DYNLT3, E2F3, EAPP, EBAG9, EDEM3, EDF1, EEA1, EEIG2, EFCAB14, EFHC1, EFR3B, EGR1, EID1, EIF1B, EIF2AK1, EIF3F, EIF3H, EIF3K, EIF4A2, EIF4B, EIF4E, EIF4G2, EIF4H, ELAPOR1, ELAVL2, ELMO1, ELMOD1, ELOVL4, ELOVL5, ELOVL7, ELP2, EMC3, EML6, ENDOD1, ENO1, ENPP5, ENSA, ENTREP2, ENY2, EPB41L3, EPDR1, EPHB1, EPHX4, EPRS1, EPS15, ERC1, ERCC4, ERH, ERICH3, ESD, ETFDH, EXOC1, FABP3, FABP5, FAM120B, FAM120C, FAM13C, FAM153A, FAM156A, FAM162A, FAM174A, FAM177A1, FAM20B, FAM219A, FAR1, FAR2, FARP1, FARS2, FARSB, FASTKD2, FAU, FBXL2, FBXL4, FBXO11, FBXO25, FBXO3, FBXO36, FBXW11, FERMT2, FEZ2, FGF13, FGF9, FHL1, FHL2, FIGN, FILIP1L, FIS1, FKTN, FLNB, FMN1, FMN2, FMNL3, FNBP1L, FNDC3A, FNDC3B, FRMD5, FRMD6, FRS2, FRYL, FTH1, FXYD7, G3BP2, GABARAPL1, GABARAPL2, GABBR2, GABPB1, GABRA1, GABRB2, GABRG2, GABRG3, GADD45GIP1, GALK2, GALNT11, GAP43, GAPDH, GART, GATM, GCA, GCFC2, GDI2, GET1, GFM1, GFM2, GFRA2, GHITM, GK, GLCE, GLO1, GLT1D1, GMDS, GNAL, GNB5, GNPTAB, GNS, GOLGA8B, GOLT1B, GOPC, GOT1, GOT2, GPC6, GPCPD1, GPHN, GPR107, GPR137B, GPR137C, GPR158, GPRASP2, GRB2, GREB1, GRIN2A, GRSF1, GSAP, GSK3B, GSTA4, GSTK1, GTF2B, GTF2H3, GXYLT1, H3-3B, HACD3, HACE1, HACL1, HADHB, HDAC9, HDDC2, HDLBP, HECA, HECTD1, HECW1, HECW2, HERC1, HEXB, HHAT, HIF1AN, HINT1, HIVEP2, HK1, HLTF, HMBOX1, HMGB1, HMGCLL1, HMGCR, HMGCS1, HMGN1, HMGN2, HMGN3, HNRNPR, HOMER1, HOOK3, HPCA, HPRT1, HRH1, HS3ST5, HSD17B11, HSD17B12, HSP90AA1, HSP90B1, HSPA4L, HSPA5, HSPH1, HTR2A, HUNK, IBTK, ICA1L, IDH2, IDI1, IFNGR2, IFT25, IFT38, IFT57, IFT81, IFT88, IL1RAP, ILK, IMMT, INA, INIP, INPP1, INTS10, INTU, IPO11, IPO5, IPO7, IQSEC1, IRAG2, ISCA1, ISCU, ITCH, ITFG1, ITGB1BP1, ITM2B, ITM2C, JAKMIP1, JAZF1, JKAMP, JMJD1C, KALRN, KATNBL1, KAZN, KBTBD11, KBTBD3, KCNAB1, KCNAB2, KCNH1, KCNQ3, KCTD13, KDM5B, KDM6A, KDM7A, KHDRBS3, KIAA1191, KIAA1671, KIDINS220, KIF16B, KIF21A, KIF2A, KIF3A, KIF5C, KIFBP, KITLG, KLF12, KLHDC10, KLHL28, KLHL32, KLHL5, KLHL8, KPNA6, L3MBTL3, LAMP5, LANCL1, LARP4B, LCLAT1, LDHA, LDHB, LDLRAD4, LDOC1, LEPR, LETMD1, LGMN, LGR4, LIMS1, LIN52, LIPA, LMBR1, LMBRD1, LMLN, LMO7, LPCAT3, LRFN2, LRP2BP, LRP6, LRPAP1, LRRC40, LRTM2, LTAP1, LUC7L2, LUZP1, LYRM7, LYSMD2, M6PR, MAGED1, MAGEE1, MAL2, MAN2A1, MAOB, MAP1LC3B, MAP2K1, MAP2K5, MAP3K13, MAP4K3, MAP9, MAPK4, MAPK6, MAPK9, MAPKAP1, MARCKSL1, MAST4, MAT2B, MBD4, MBOAT2, MBTPS2, MCCC1, MCCC2, MCHR2, MCTS1, MDH1, MDH2, MEAF6, MED10, MED14, MED21, MED27, MED31, MED4, MED6, MEST, METTL15, METTL21A, METTL2B, METTL9, MFAP3, MFN1, MFSD8, MGAT5, MGLL, MGMT, MGST3, MICOS13, MICU3, MIPEP, MIS18BP1, MLF1, MLLT11, MOAP1, MORF4L1, MORF4L2, MOSPD2, MPC1, MPC2, MPG, MPPE1, MPPED2, MRFAP1, MRPL3, MRPL42, MRPS21, MRPS25, MRPS27, MRPS30, MRPS35, MRPS9, MRRF, MRTFB, MSH2, MTCH2, MTCL1, MTDH, MTF2, MTFMT, MTHFD1, MTM1, MTMR6, MTMR7, MTR, MTX2, MYH10, MYH14, MYL12B, MYO19, MYO1D, MYO5C, MYO6, MYOM2, MYRIP, MZT2A, NAA20, NALCN, NAP1L2, NAP1L3, NAP1L4, NAP1L5, NARS1, NASP, NAV2, NBN, NCALD, NCAN, NCK2, NCOA2, NCOA3, NCOA4, NDEL1, NDFIP1, NDRG4, NDUFA5, NDUFA8, NDUFAF7, NDUFB2, NDUFB4, NDUFB5, NDUFB6, NDUFV2, NEBL, NECAP1, NEDD4L, NEFL, NEFM, NEK1, NEK10, NENF, NEU3, NFE2L1, NGEF, NHP2, NIPA1, NIPAL2, NIPAL3, NKIRAS1, NMNAT2, NMRAL1, NMRK1, NPM1, NRBP2, NRCAM, NREP, NRG4, NRN1, NRP1, NRSN1, NRSN2, NRXN3, NSF, NSG1, NSL1, NSMAF, NSMCE2, NSUN2, NT5C2, NT5C3A, NT5DC1, NTN4, NTRK2, NUBPL, NUDT5, NUP54, OAT, OCIAD1, OGFOD1, OLA1, OLFM2, OPN3, ORC4, ORC5, OSBPL10, OSBPL1A, OSBPL3, OSBPL8, OSTF1, OTOGL, OXNAD1, OXSR1, P4HTM, PAAF1, PACSIN2, PAFAH1B1, PAIP2, PAK1, PAK3, PALS1, PARK7, PARM1, PARN, PARP1, PARP2, PARP8, PCCB, PCGF6, PCSK1, PCSK1N, PCYOX1, PDAP1, PDCD5, PDE10A, PDE1C, PDE3B, PDE4B, PDE4DIP, PDE7A, PDHA1, PDHX, PDIA6, PDK3, PEBP1, PEX14, PEX3, PFDN2, PGAM1, PGGT1B, PGRMC1, PGRMC2, PHC3, PHF20, PHTF2, PHYHIPL, PIAS1, PICALM, PID1, PIGL, PIGN, PIGX, PIGZ, PIK3C3, PIK3R1, PIK3R4, PIKFYVE, PIP4K2A, PIP5K1A, PITHD1, PITPNA, PITPNB, PJA2, PKIG, PKM, PLAA, PLAGL1, PLCB1, PLCL1, PLEKHB2, PLEKHG1, PLPPR4, PLRG1, PLXNC1, PNKD, PNMA2, POLK, POLR1A, POLR1D, POMP, POT1, POU2F1, PPA1, PPARGC1B, PPIA, PPIE, PPM1H, PPM1K, PPM1L, PPME1, PPP1CB, PPP1R12A, PPP1R12B, PPP1R14C, PPP2CB, PPP2R2A, PPP2R2B, PPP2R5A, PPP2R5B, PPP3CC, PPT1, PRDM2, PRDX1, PRDX3, PRDX5, PRELID2, PREP, PREPL, PRKAA2, PRKAR1A, PRKCA, PRKCE, PRKRA, PRMT3, PRMT8, PRUNE2, PSMA1, PSMA3, PSMB2, PSMD1, PSMD12, PSME4, PSMF1, PSMG4, PSTK, PTDSS1, PTP4A1, PTPDC1, PTPN14, PTPRB, PTPRJ, PTPRM, PTPRT, PWP1, QTMAN, RAB11A, RAB18, RAB1A, RAB3A, RAB3GAP1, RAB3GAP2, RAB40B, RAB4A, RAB5A, RAB6A, RAB7A, RAB9B, RABEP1, RABL2A, RAD18, RAD23B, RALA, RALGAPA1, RALGAPB, RAN, RANBP10, RANBP2, RANBP6, RAP1B, RAPGEF4, RASA1, RASGRF1, RASGRP1, RASSF4, RBFOX2, RBM25, RCAN1, RCAN2, RCOR1, RECK, REEP5, REL, REPS1, REPS2, RFK, RFTN1, RFXAP, RGS4, RGS7, RHEB, RHOBTB1, RHOQ, RHOT1, RIC1, RIMKLA, RINT1, RLF, RNF111, RNF149, RNF34, RNF38, RNFT2, RO60, ROCK2, RORB, RPA1, RPAIN, RPH3A, RPL10, RPL13, RPL15, RPL18, RPL29, RPL30, RPL41, RPL7A, RPL7L1, RPRD1B, RPS27L, RPS3, RPS6KA3, RRAGA, RRAGB, RSL24D1, RSPH3, RSPO2, RSU1, RTN1, RTN4, RUNDC3B, RUSF1, RXFP1, SAMD4A, SAP18, SAR1B, SARAF, SART3, SAT1, SBF2, SCAMP1, SCARB2, SCCPDH, SCD5, SCFD2, SCG2, SCG3, SCG5, SCOC, SCP2, SCPEP1, SDC3, SDHB, SDHC, SEC13, SEC16B, SEC24D, SEC31A, SECISBP2L, SEMA3A, SEMA4F, SEMA6D, SEPTIN11, SEPTIN7, SERAC1, SERGEF, SERINC1, SERINC3, SERINC5, SERP1, SERP2, SERPINE2, SERPINI1, SERTAD2, SESTD1, SETD7, SETX, SEZ6L2, SFT2D1, SFXN1, SFXN5, SGMS1, SGTB, SH3BP5, SH3D19, SH3GL2, SH3GL3, SH3RF1, SHANK2, SHC3, SHISA5, SHROOM3, SIAH1, SIDT1, SIMC1, SIPA1L2, SKP1, SLC12A5, SLC12A8, SLC16A14, SLC20A2, SLC22A17, SLC25A11, SLC25A26, SLC25A27, SLC25A3, SLC25A36, SLC30A3, SLC30A9, SLC35B4, SLC35D1, SLC35D4, SLC35F5, SLC35G2, SLC38A1, SLC38A9, SLC39A10, SLC41A2, SLC41A3, SLC4A1AP, SLC8A3, SLC9B2, SLMAP, SLU7, SLX4IP, SMCHD1, SMIM12, SMIM14, SMS, SMURF1, SNAP25, SNCA, SND1, SNTB2, SNU13, SNX10, SNX3, SNX4, SOD1, SORCS1, SORCS3, SPAG9, SPARCL1, SPATA6, SPATA7, SPCS1, SPCS2, SPIRE1, SPOCK2, SPRED2, SPRYD7, SPTLC2, SRGAP2B, SRGAP2C, SRP14, SRP54, SRP68, SRP9, SRPK2, SSBP1, SSR3, ST13, ST6GAL2, STAM, STARD3NL, STARD9, STAT1, STAT3, STAT4, STAU1, STEAP2, STMN1, STMN2, STMN3, STPG1, STRAP, STRBP, STT3B, STX17, STX3, STX7, STXBP1, STYK1, SUB1, SULT1A1, SULT4A1, SUMF1, SUMO1, SUPT7L, SUSD1, SUSD5, SV2A, SV2B, SVOP, SYCE1, SYNJ1, SYNPO2, SYP, SYT16, SYT17, SYT5, SYTL2, TACC1, TAF11, TAF4B, TAGLN3, TANC2, TANK, TARBP1, TASP1, TATDN3, TAX1BP1, TBC1D12, TBC1D15, TBC1D22A, TBC1D23, TBC1D30, TBC1D9, TBC1D9B, TBCB, TBK1, TCEAL3, TCEAL7, TCERG1, TCF7L2, TCP1, TCP11L1, TDG, TECPR1, TESPA1, TFCP2, TFG, TFRC, TGFBR3L, THOC7, TIAM1, TIMM23, TIMP2, TIPRL, TLK1, TLN2, TM2D3, TM6SF1, TM7SF3, TM9SF4, TMED9, TMEM117, TMEM14A, TMEM151A, TMEM163, TMEM167A, TMEM168, TMEM178A, TMEM178B, TMEM192, TMEM230, TMEM242, TMEM50A, TMEM59, TMOD1, TMOD3, TMSB4X, TMTC2, TMX4, TNIK, TNKS2, TNPO3, TNRC6A, TOMM40, TOPBP1, TOX4, TP53BP1, TPD52, TPGS2, TPM1, TPST1, TRAF6, TRAK1, TRAPPC13, TRAPPC9, TRHDE, TRIM2, TRIM24, TRIM36, TRIM9, TRIQK, TRMT112, TRMT61B, TRNT1, TRPC1, TRPM3, TSC22D1, TSC22D2, TSEN2, TSG101, TSLIG1, TSLIG3A, TSPAN13, TSPAN7, TSTD2, TTC13, TTC17, TTC39B, TTC39C, TTC7A, TTC9C, TTI1, TTLL11, TUB, TUBA1A, TUBA1B, TUBA4A, TUBB, TUBB2A, TUBB4A, TUBB4B, TUBE1, TULP4, TUSC2, TUSC3, TXN, TXNDC11, UBA2, UBAC1, UBAC2, UBAP2L, UBC, UBE2D1, UBE2D2, UBE2J1, UBE2N, UBE2Q2, UBE2V2, UBFD1, UBL5, UBQLN1, UBR1, UBXN2B, UFL1, UFM1, UGCG, UGP2, ULK2, UQCRH, USO1, USP15, USP32, USP37, USP43, USP46, USP49, USPL1, UXS1, VAMP4, VAPB, VDAC1, VDAC2, VDAC3, VEZT, VGF, VKORC1L1, VMP1, VPS13D, VPS29, VPS35, VPS41, VPS4B, VPS53, VPS8, VSNL1, VSTM2L, VWA3A, VWC2, WASF1, WASF3, WASL, WBP1L, WBP2, WDFY2, WDFY3, WDR36, WDR37, WDR41, WDR47, WDR75, WSB1, WWP1, XKR6, XPNPEP3, XPO4, XPR1, XRCC5, XXYLT1, XYLT1, YPEL2, YPEL4, YWHAG, YWHAQ, YWHAZ, ZC3H15, ZC3H7A, ZDHHC23, ZFAND1, ZFAND5, ZFAND6, ZFP64, ZFYVE21, ZFYVE9, ZKSCAN1, ZMAT2, ZMAT3, ZNF106, ZNF160, ZNF207, ZNF235, ZNF280D, ZNF302, ZNF326, ZNF382, ZNF398, ZNF428, ZNF429, ZNF512, ZNF532, ZNF573, ZNF708, ZNF711, ZNF717, ZNF804B, ZNHIT6, ZRANB3, ZSCAN18
Column: TRC2-9-e12373-s001.xlsx-Table_S11_Excit_down-Gene
Caption: we did sensitivity analysis for the logFC threshold (Supplementary Text and Tables S5–S7). Tables **S8–S15**  SUPPORTING INFORMATION  Click here for additional data file

Genes (321): AAK1, ACIN1, ADAM28, ADCY7, ADK, AFTPH, ALCAM, ANAPC16, ANKRD12, ANKRD44, ANOS1, ANP32A, AP3B1, APMAP, APOE, APPL2, ARFGEF1, ARHGAP15, ARHGAP22, ARHGAP24, ARHGAP31, ARHGAP6, ARHGEF6, ARID1A, ARID2, ARL5A, ARPC1B, ARRB2, ASAH1, ATG16L2, ATG4C, ATG7, ATM, ATP10D, ATP6V0B, ATRX, BAZ2B, BBX, BCL2, BIN2, BLTP1, BMP2K, BOD1L1, BRD10, BTBD7, C3, C6orf62, CACNA1A, CAP1, CARD8, CBL, CCAR1, CCDC88A, CD37, CD4, CD81, CD84, CDK13, CDK6, CELF1, CEP170, CHD1, CHD9, CHST15, CIITA, CLEC2D, CLEC7A, CMTM6, CNOT2, CNPY3, CNTRL, CORO1A, CPED1, CPM, CREBBP, CRLF3, CSF1R, CST3, CTSS, CTTNBP2NL, CWF19L2, DCAF5, DDX17, DDX5, DISC1, DMXL1, DNAAF9, DOCK10, DOCK11, DST, EEA1, ELMO1, EP300, EPB41L2, EPC1, ETNK1, ETV5, FAM120A, FER, FEZ2, FGD4, FLI1, FNBP1L, FOXP1, FOXP2, FYRD1, GAB1, GALNT10, GALNT2, GATAD2B, GCNT2, GGA2, GIT2, GOLM2, GPATCH2L, GPRIN3, GSAP, GSN, GTF2I, HAVCR2, HDAC8, HDAC9, HEATR5B, HERC3, HERC4, HLA-C, HLA-DRB1, HLA-E, HNRNPA2B1, HP1BP3, HPGDS, HTRA1, IL13RA1, IL18, IL6ST, IRAK3, ITGAX, ITPR1, ITSN2, JAZF1, KCTD12, KDM5A, KIAA0930, KTN1, LAPTM5, LARP7, LAT2, LCORL, LCP1, LIMS1, LPCAT2, LPIN2, LRCH1, LY86, LYST, MAML2, MAML3, MANBA, MAP3K5, MBNL1, MCPH1, MDM4, MEF2A, MEF2C, MICU2, MIS18BP1, MORC3, MPHOSPH8, MS4A6A, MSN, MTHFD1L, MTMR3, MYCBP2, MYO1F, MYOF, N4BP2L2, NAP1L1, NBEA, NCOA7, NF1, NFATC3, NFIA, NFX1, NIPBL, NLRP1, NMT1, NPC2, NRP1, NUAK1, OGFRL1, OSBPL3, OSBPL8, OXR1, P2RX7, PAK2, PALD1, PCBP2, PCM1, PDXDC1, PHC3, PHF14, PILRA, PKD2, PLEKHO1, PLXDC2, PNISR, PPHLN1, PPIG, PPP1R12A, PPP1R21, PRAM1, PRDM2, PREX1, PRP4K, PRRC2B, PRRC2C, PSAP, PTBP3, RAB10, RAB3GAP1, RAF1, RANBP2, RAP1A, RAP1GDS1, RASA1, RASAL2, RBM26, RC3H1, RCBTB2, RECK, RERE, RGS12, RICTOR, RNF13, RNF130, RNF216, RNPC3, RPL18, RPS19, RPS6KA3, RTTN, SCAF11, SESN1, SETD2, SETD5, SH3BGRL, SHPRH, SKI, SLC2A13, SLC38A10, SLC38A9, SLC39A10, SLC4A7, SLC8A1, SLTM, SMG1, SMURF2, SOAT1, SOCS6, SORL1, SP3, SPECC1, SPI1, SRRM2, SRSF11, SSH1, ST3GAL6, ST8SIA4, STAT6, STK3, STK4, STX7, SYK, TAB2, TACC1, TANC2, TAOK1, TASOR2, TBC1D1, TBC1D4, TBC1D5, TBCK, TBXAS1, TET2, TFEC, TGFB1, TGFBR1, TGFBR2, THOC2, TIMP2, TLR1, TM6SF1, TMBIM6, TMC8, TMEM131, TMEM156, TMEM65, TNFRSF1A, TNRC6B, TRAK1, TREM2, TRPM7, TTC17, TTC3, TULP4, UBE2E2, UBR1, USP3, USP6NL, VPS8, WDFY4, XPO1, ZFC3H1, ZFHX3, ZFP36L2, ZFR, ZNF106, ZNF33A, ZNF609, ZNF638, ZRANB2
Column: TRC2-9-e12373-s001.xlsx-Table_S12_Microg_upregulated-Gene
Caption: we did sensitivity analysis for the logFC threshold (Supplementary Text and Tables S5–S7). Tables **S8–S15**  SUPPORTING INFORMATION  Click here for additional data file

Genes (157): ABL2, ACTR2, AGTPBP1, AIG1, ANK2, ANKS1A, ARHGAP12, ARHGAP26, ARHGEF7, ASH1L, ATP2B1, ATP2B4, BACH1, BRD4, BTAF1, CALM1, CAMTA1, CCSER2, CHKA, CHN1, CLASP2, CLTC, CMIP, CMKLR1, COMMD1, CPEB4, CSNK1A1, CUL1, DENND3, DLG2, DOCK5, DYNC1H1, EIF4A2, EML4, EPB41L3, ERC2, ERICH1, ETS2, EXOC4, FAM120B, FAM13B, FBXW11, FBXW7, FCGR2A, FCGR3A, FGD2, FOXJ3, FRYL, FTH1, GAPDH, GAPVD1, GBF1, GNB1, GOLGA4, GRAMD1A, GRB2, H2AC6, H3-3B, HCK, HDAC4, HIF1A, HIPK3, HIVEP3, HSD17B12, HSP90AA1, HSPA1A, HSPA1B, IBTK, IL1RAP, IL4R, INPP4A, ITCH, KIF16B, KLF6, LRRFIP1, LYN, MAP3K8, MAP4, MBP, MERTK, MKNK1, MLXIP, MPZL1, MRTFA, MYO5A, NAIP, NBAS, NDFIP1, NIBAN1, NUMB, PAFAH1B1, PCDH9, PDE4B, PDE8A, PFKFB3, PHF20, PHKB, PIK3AP1, PIP4K2A, PRKCA, PRKD3, PTBP2, PTPN2, PTPRC, PTPRE, RAB11A, RAB6A, RAB7A, RALGAPA1, RAPGEF2, RBM25, RBM47, RBPJ, REL, RGS1, RNF144B, RNF149, RNMT, RPL11, RPL14, RPL29, RPL31, RPL32, RPS11, RUNX1, SAT1, SBF2, SCAPER, SCLT1, SEC14L1, SEC31A, SEC62, SETX, SGK1, SIK3, SIPA1L2, SLC2A3, SLC2A5, SRGN, SSH2, ST6GALNAC3, STAT3, SYT1, TAF15, TBC1D14, THRAP3, TLN2, TLR2, TNFRSF1B, TNS3, UBAC2, UBB, UBC, VTI1A, WDFY3, WNK1, ZFAND3
Column: TRC2-9-e12373-s001.xlsx-Table_S13_Microg_downregulated-Gene
Caption: we did sensitivity analysis for the logFC threshold (Supplementary Text and Tables S5–S7). Tables **S8–S15**  SUPPORTING INFORMATION  Click here for additional data file

Genes (364): ABHD17B, ABL1, ACER3, ACIN1, ACTN4, ADARB2, AKAP10, AMER2, AMOTL2, ANAPC16, ANKRD11, ANKRD12, ANLN, APBA2, APBB1, APOLD1, APPBP2, ARFGEF3, ARHGAP5, ARHGEF7, ARID1A, ARID4B, ARMC8, ARPP21, ASXL1, ATF7IP, ATG4B, ATG4C, ATM, ATP11B, ATP1B1, BBX, BCL2L1, BLTP1, BMERB1, BNIP3L, BOK, BRD10, C10orf90, CADM2, CALD1, CAMK2N1, CCP110, CD55, CDC27, CDC42SE2, CDK13, CDKN1C, CEP170, CEP350, CEP97, CERS4, CGGBP1, CHD7, CLCN4, CLIP4, CLK1, CNOT2, CNTNAP4, COPA, CORO2B, CPD, CPM, CPQ, CREBBP, CREBRF, CSNK1A1, CSRP1, CTNNA1, CUL3, CWF19L2, DDX18, DHCR24, DIS3L2, DIXDC1, DMTF1, DNAJB6, DOCK1, DOCK5, DST, DYNC1LI2, EDIL3, EFHD1, EHMT1, EIF4G3, EIF5, EIF5B, ELAVL3, ELF1, ELMO1, EMC2, EPC1, EPN2, ERBB4, EVI5, FADS1, FAM107B, FAM13B, FAM171A1, FAR1, FBXO32, FCHSD2, FDFT1, FGF1, FKBP5, FOXJ3, FOXN2, FRYL, FUT9, FXR1, GANC, GIGYF2, GOLGA4, GOLGA7, GOLM2, GRIA4, GRID2, GTF2I, H2AC6, HECTD1, HERC2, HIBCH, HIPK2, HMGB1, HNRNPA2B1, HNRNPK, HP1BP3, HSD17B4, HSP90AA1, HSP90AB1, HTRA1, IFT88, INF2, INSR, INTS6, IRS2, ITGB8, ITPKB, KANK1, KANSL1L, KAT6A, KIAA1328, KIAA1958, KIF13B, KLHL24, KMT2A, KNOP1, KPNB1, KRIT1, KTN1, LAMA2, LAMP2, LANCL1, LARP1, LARP6, LARP7, LCOR, LCORL, LIFR, LNPEP, LRRC1, LSM14A, LSS, MAN2A1, MAP2K4, MAP3K7, MAP4K5, MAP7D1, MAPK8, MAPK8IP1, MAPRE2, MARCHF1, MARCHF6, MBNL1, MECP2, MIB1, MID1IP1, MKLN1, MPHOSPH8, MRPL19, MTCL2, MTMR2, MVB12B, MYCBP2, MYLIP, NALCN, NBEA, NCAM1, NCAM2, NCOA7, NCOR1, NDUFS7, NEK7, NEO1, NFIB, NIN, NIPBL, NOVA1, NPC1, NPEPPS, NSUN6, NTM, NUCKS1, NXPE3, P2RX7, PACS2, PAK2, PAPOLA, PBRM1, PBX1, PCDH17, PCGF5, PDK4, PDS5A, PDS5B, PEAK1, PEX5L, PHF20, PHF20L1, PHF21A, PHF3, PHGDH, PHYHIPL, PIAS1, PIEZO2, PIK3C3, PIK3R1, PKN2, PLD5, PLPPR1, PNISR, PNPT1, PPA1, PPFIBP2, PPM1K, PPP1R21, PPP1R9A, PPP2R3C, PPP4R2, PPP6R3, PRKDC, PRP4K, PRPF40A, PSAT1, PSME4, PTGES3, PTN, PTPRK, QDPR, QKI, RAB30, RABEP1, RALGPS1, RAP1A, RASGRP3, RASSF2, RB1, RB1CC1, RBM26, RDX, RFC1, RFTN2, RHOA, RHOBTB1, RHOBTB3, RICTOR, RIF1, RNF13, RNF130, RNF144A, ROCK1, RPAP2, RPS6KA5, RSF1, RUFY3, RYBP, RYR2, SASH1, SEPTIN8, SETX, SF3B1, SF3B2, SH3KBP1, SHROOM4, SIRT2, SKIC3, SLC22A23, SLC35E3, SLC38A2, SLC44A1, SLCO1A2, SMAD2, SNX6, SON, SOS1, SOX8, SPOCK3, SPP1, SRPK2, SRRM2, ST6GALNAC3, STAG1, STAG2, SUN2, SUZ12, SVIP, TARS3, TAX1BP1, TBC1D5, TCF4, TECR, TIAL1, TLE4, TMCC2, TMEM131, TMEM245, TMEM87A, TMT1A, TNKS, TNPO1, TNRC6A, TNRC6B, TPD52, TPRN, TRPS1, TSC22D3, TTC3, TULP3, UBE2E2, UPF2, URI1, USP15, USP31, USP32, USP34, USP47, USP48, USP9X, VAPA, VEZF1, VGLL4, VPS13C, WAC, WDFY3, WDR7, WNK1, WWP1, XPO1, XRN1, YLPM1, ZBTB44, ZC3H14, ZCCHC24, ZDHHC11B, ZFAND3, ZFR, ZNF148, ZNF24, ZNF281, ZNF292, ZNF397, ZNF652, ZNF706, ZSWIM6
Column: TRC2-9-e12373-s001.xlsx-Table_S14_Oligo_upregulated-Gene
Caption: we did sensitivity analysis for the logFC threshold (Supplementary Text and Tables S5–S7). Tables **S8–S15**  SUPPORTING INFORMATION  Click here for additional data file

Genes (274): ABCA8, ABHD6, ACSL4, AFMID, AIG1, AKAP6, ANAPC5, ANK2, ANKH, ANKRD10, ANKRD17, ANKRD44, ANO4, ARGLU1, ARHGAP1, ARIH2, ASPA, ATP10B, ATP2B1, ATP8A1, ATP9A, ATXN10, BACE1, BCAS1, BICD1, BRAF, BTBD3, C1orf198, CACNA2D1, CAMTA1, CAPZB, CARNS1, CASD1, CCDC82, CDC14B, CDC42BPB, CDK5RAP3, CECR2, CES4A, CHN1, CIRBP, CKB, CLASP1, CLTC, COX4I1, CREB5, CTNNA3, CTNND2, CTTN, DAAM2, DDHD1, DIP2A, DNM3, DOCK4, DOCK9, DPYD, DSCAML1, DYNLL1, DYSF, EDF1, EIF4A2, ELOVL5, ENOSF1, EPS15, EXOC6B, FAM168A, FAM177A1, FBN1, FEZ2, FNBP1, FNDC3A, FNIP2, FOLH1, FTH1, FUS, FUT8, FYN, GABARAPL2, GAPDH, GARNL3, GAS7, GATAD2B, GLDN, GNAQ, GNAS, GPATCH8, GPBP1, GPR137C, GREM1, GRIA2, HECW2, HINT1, IQGAP1, JAM3, JMJD1C, KANSL1, KATNBL1, KCNH8, KIF13A, KIF21A, KLHL42, LDB3, LDLRAD4, LIMCH1, LONP2, LPGAT1, LRP2, LRRC8B, MAP1B, MAP4, MAP7, MAPK10, MAPK6, MARCKSL1, MARK3, MEIS1, MOBP, MOG, MON2, MPC1, MTSS1, MTUS1, MXI1, MYO5A, MYO6, NDFIP1, NECAB1, NF1, NHLRC3, NLK, NPAS3, NRXN3, NSF, NT5C2, NTRK2, OCIAD1, OPALIN, OSBPL1A, OSBPL9, PAAF1, PADI2, PAFAH1B1, PALM2AKAP2, PCBP4, PDCD6IP, PDE7A, PDE8A, PEBP1, PER3, PHACTR4, PHLDB1, PICALM, PJA2, PKD2, PLA2G4C, PLD3, PLEKHG3, PLEKHH1, PLLP, POGZ, POLK, POLR2F, PPIA, PPP1R12A, PPP2R2B, PPP2R3A, PPP2R5E, PREPL, PRKACB, PRKAR2A, PROX1, PRTFDC1, PSD3, PSEN1, PTK2, PTPRJ, PXK, QTMAN, RAB11A, RAB11FIP4, RAB6A, RABGAP1, RABGAP1L, RALGAPA1, RASA1, RASGRF2, RBM5, RBPJ, RCAN2, RELCH, REPS2, REV3L, RGL1, RNF149, ROBO1, RPL10, RPL14, RPL15, RPL29, RPS14, RPS6KC1, RPS9, RSRP1, RTN1, RUFY2, S100B, SAMD4B, SDCCAG8, SEMA3B, SEMA6A, SEMA6D, SERINC5, SGMS1, SH3GLB2, SH3PXD2A, SH3PXD2B, SIK3, SIPA1L1, SKP1, SLC25A13, SLC31A2, SLC38A9, SLC6A1, SLC9A9, SLMAP, SMIM14, SNAP25, SNRNP70, SNX1, SNX29, SOBP, SOD1, SPARCL1, SPATA6, SPIN1, SRP14, SRSF5, ST3GAL5, STMN1, STMN4, STOX2, SVEP1, SYT1, TBC1D12, TDRD3, TIAM1, TMEM144, TMSB4X, TMTC2, TOM1L2, TP53TG5, TRA2A, TRIM9, TSC22D1, TSGA10, TTC14, TTC7A, TTYH1, TUBA1B, UBB, UBC, UBE2B, UBR2, UCHL1, VMP1, VPS53, WIPF1, WSB1, ZBTB20, ZFYVE16, ZMAT1, ZNF280D, ZNF536, ZNF609
Column: TRC2-9-e12373-s001.xlsx-Table_S15_Oligo_downregulated-Gene
Caption: we did sensitivity analysis for the logFC threshold (Supplementary Text and Tables S5–S7). Tables **S8–S15**  SUPPORTING INFORMATION  Click here for additional data file

Paper: PMC9983144 (part 3 of 3)
